Paper: PMC12449841
Source: Rummagene, which extracts columns of genes from supplementary tables. Genes are given as human symbols even where the study used another organism, and not in the table's order.

Column: CLT2-15-e70103-s003.docx-0-Gene
Genes (54): ANKRD36, ANKRD36C, CD177, CDK11B, CLCNKB, CLEC18A, COX10, DCLK2, DDX11, EIF5AL1, FLG, GGT1, GOLGA8T, GTF2H2C, HFE, HLA-A, HLA-DPB1, HLA-DRB1, HLA-DRB5, HRNR, KIR2DL1, KLRC2, LNP1, LYZL1, MUC12, MUC19, MUC20, MUC3A, MUC4, MUC6, NBPF1, NBPF20, NPIPB15, NTHL1, OR2A42, OR8U8, POTED, POTEE, POTEF, POTEJ, PRAMEF13, PRB3, SLC22A16, SLFN11, SPATA31A1, SRGAP2B, TBC1D26, TCF3, TIMM23, TMEM128, TPSAB1, TPTE2, ZDHHC11, ZNG1A

Column: CLT2-15-e70103-s004.docx-0-Gene_symbol
Genes (188): ABCA1, ACKR3, AREG, ATF3, ATP2B1, B4GALT1, B4GALT5, BCL2A1, BCL3, BCL6, BHLHE40, BIRC2, BIRC3, BMP2, BTG2, BTG3, CCL2, CCL20, CCL4, CCL5, CCN1, CCND1, CCNL1, CCRL2, CD44, CD69, CD80, CD83, CDKN1A, CEBPB, CEBPD, CFLAR, CLCF1, CSF1, CSF2, CXCL1, CXCL10, CXCL11, CXCL3, CXCL6, DENND5A, DNAJB4, DRAM1, DUSP1, DUSP2, DUSP4, DUSP5, EDN1, EFNA1, EGR1, EGR2, EGR3, EHD1, ETS2, F2RL1, F3, FJX1, FOS, FOSB, FOSL1, FOSL2, FUT4, G0S2, GADD45A, GADD45B, GCH1, GEM, GFPT2, GPR183, HBEGF, HES1, ICAM1, ICOSLG, ID2, IER2, IER3, IER5, IFIH1, IFIT2, IFNGR2, IL12B, IL15RA, IL18, IL1A, IL1B, IL23A, IL6, IL6ST, IL7R, IRF1, IRS2, JAG1, JUN, JUNB, KDM6B, KLF10, KLF2, KLF4, KLF6, KLF9, KYNU, LAMB3, LDLR, LIF, LITAF, MAFF, MAP2K3, MAP3K8, MARCKS, MSC, MXD1, MYC, NAMPT, NFAT5, NFE2L2, NFIL3, NFKB1, NFKB2, NFKBIA, NFKBIE, NINJ1, NR4A1, NR4A2, NR4A3, OLR1, PANX1, PDE4B, PDLIM5, PER1, PFKFB3, PHLDA1, PLAU, PLAUR, PLEK, PLK2, PLPP3, PMEPA1, PNRC1, PPP1R15A, PTGS2, PTPRE, PTX3, RCAN1, RELA, RELB, RIGI, RIPK2, RNF19B, SDC4, SERPINB2, SERPINB8, SERPINE1, SGK1, SLC16A6, SLC2A3, SLC2A6, SMAD3, SNN, SOD2, SPHK1, SPSB1, SQSTM1, STAT5A, TANK, TAP1, TGIF1, TIPARP, TLR2, TNC, TNF, TNFAIP2, TNFAIP3, TNFAIP6, TNFAIP8, TNFRSF9, TNFSF9, TNIP1, TNIP2, TRAF1, TRIB1, TRIP10, TSC22D1, TUBB2A, VEGFA, YRDC, ZBTB10, ZC3H12A, ZFP36
